Paper: PMC9033301 (part 2 of 3)
Gene lists read by software from the paper's tables and supplementary files (Rummagene). Names were converted to human gene symbols, whatever the organism studied; row order is not kept.

Column: elife-76100-fig7-data1.xlsx-lenti_WT_vs_lenti_I216E_H2O2-Gene_Symbol; elife-76100-data3.xlsx-lenti_WT_vs_lenti_I216E_H2O2-Gene_Symbol
Caption: Tandem mass tagging proteomics analysis of WT, UCH37KO and UCH37 mutants (F117A or I216E) transduced cells
Genes (2186): KARS1, CLPB, UBE2K, CFL2, SH3GL1, SREK1, DYNLRB2, PCYT2, HELLS, EWSR1, RPRD2, BPNT1, GPATCH4, MICALL1, APEX1, NAMPT, IPO4, APOBEC3B, LRPPRC, GFUS, ACTN4, RAB3GAP2, ZNF570, VTA1, ITPR2, DHX9, PTBP3, HMGN5, ATP6V0D1, MT1E, ATP1B3, TOMM22, IRF2BP2, RNF20, SART1, NDC80, DLG3, HSPE1-MOB4, DDX54, KHSRP, KIF3A, CSTF2, ILKAP, EIF3M, MCM6, PSMA6, PAICS, MED20, RPL34, NDUFB11, GYG1, GTPBP1, RBX1, RPL23, HNRNPA2B1, XRN2, AIP, CAPNS1, EEF1A1, ATP5PB, NUTF2, COMMD1, ZNF24, TIAL1, CPNE3, DHX30, VPS35, RPF1, CKAP2, RAB3GAP1, PSMD6, SEC31A, ANKRD17, MPST, ZBTB10, EIF2A, PTBP1, WDR3, UBLCP1, SLTM, NHLRC2, TXLNA, CS, GMPPB, HNRNPF, RPS6, PIN4, DNAJB1, ALDH9A1, DDI2, RNMT, ELAC2, GLRX, CNOT7, MCM3, SNAP29, CPNE1, ALDOA, GSTK1, TPD52L1, NKRF, PSMD2, TFG, KPNA4, HCFC1, TMED9, VPS33A, ST13, ZMAT2, STX7, DDX18, EIF3B, GET3, HDLBP, PHF3, PM20D2, HSPE1, DDOST, TRMT6, SEC24A, NMD3, PHPT1, WARS1, AP1G1, RAB5C, GPKOW, HSD17B10, DAXX, PAPSS1, TSFM, SNCA, WRNIP1, NEFM, AMOT, EIF6, DCTN2, PPP2CA, ERI3, UQCR10, OSBPL9, LAMTOR3, CDC5L, CFDP1, SAP18, PALLD, C19orf53, HMGB2, GNB2, PABPN1, EDC3, ARID1A, RSL24D1, MAT2A, SHMT2, ASH2L, BOD1, STRBP, NOL11, CYRIB, GPS1, DNAJC10, EIF3J, PSMC5, CWC27, RRM2, PPRC1, SCAMP3, SPAG9, STUB1, PDXK, PHLDB2, ECD, GRIN2D, DDX55, SRM, ANP32E, PIP4K2B, SMARCD2, DDX42, POLR1G, MAP2K3, PGM1, CMBL, TBCA, RPN1, TOMM7, BAZ1B, KRT10, LRRC59, CCNT1, MMS19, HNRNPR, TCP1, TUBB3, FRG1, BCL2L13, PSMB4, UQCRH, EIF4B, SMAP1, FAM50A, KLC1, RALY, TPI1, PNO1, PEX6, MYBBP1A, PDCD11, FUBP3, CHTOP, LTV1, LMAN1, IMPDH2, MPHOSPH10, TAGLN2, PHAX, PICALM, DHX16, MYL6, DNM2, EFTUD2, VRK1, SMARCC1, MAP1S, EIF2S3, SOD1, TP53BP1, ALDH2, ELP2, SUMO1, SH3BP4, NT5DC1, HNRNPM, KIF5A, HNRNPH2, SMARCA4, RPA3, ADSS2, RRS1, LSM1, PABPC4, PYCR1, POLDIP3, SPR, L3MBTL3, ADH5, RANBP1, SBDS, PEBP1, TEX10, ADISSP, MYH14, PRKAR2A, TUBB4A, SIRAL1, RRP1B, KIF2C, PTPN23, PRDX5, MTA2, SLFN11, EBNA1BP2, ENY2, DCUN1D5, UBE2G2, DNAJC5, MBD3, DYNC1H1, MAPRE2, SMCHD1, DYNLL1, AATF, RCC1, AP3S1, ARPC5L, PRSS3, ACTR2, CALR, CCDC86, SMARCC2, AAAS, WDR33, PLCG1, CCDC97, CSDE1, PHF5A, IDH1, STEEP1, SRSF7, HINT1, PKM, PRMT3, MEPCE, ALDH3A2, CTR9, PPP4R2, NUDT16, IARS1, TNPO1, CCDC25, UBE2M, CYB5R3, FAF1, ARPC5, RFC4, ENOPH1, NEK9, RPRD1A, ACO1, INTS3, TMOD1, DCTN3, SMARCAD1, DVL2, LIN28B, FOXP4, DDX1, H2AC21, BCAP31, HADH, GAR1, ALKBH5, LARP4, HNRNPH3, NOL9, SNRPD2, SRPK2, EXOSC7, FAM91A1, CLIC4, TMOD2, ATP5ME, CRELD2, VPS26B, MAK16, CHMP7, ZC3H15, SEPTIN7, C1orf50, CAPZB, PTGES2, SPTAN1, M6PR, UBAP2L, ARFGAP1, COX4I1, SDF2L1, ARHGAP17, NUP54, UFC1, G3BP2, CC2D1A, DRG1, RPS27L, PRRC1, NUP85, CLIC1, OPA1, DBI, NCBP1, AP2A1, SH3BGRL, PSMD7, APEH, FIBP, NOMO2, IGF2BP3, SUMO2, VIM, ASNS, GORASP2, EIF5A, NUP153, GAK, ATXN10, HSP90AB1, DUSP3, SUCLG1, RPL10, GRHPR, ENSA, CDC27, MRPS30, CNDP2, MAP7D1, PPAN-P2RY11, VDAC1, RBBP7, PAK2, SDCBP, CDC20, RNPEP, VCP, COPS2, RPS3, KAT7, COPA, ADD3, BOP1, SERBP1, IDI1, AIMP1, HNRNPH1, CTPS2, IRGQ, ALYREF, XRCC5, NDUFS2, CCDC6, DIS3, CAD, CCT4, CTPS1, EIF4A3, CNOT10, PYCR2, PGAM5, FERMT2, AAR2, MKRN2, CDV3, EXOC6, CUL2, BLVRA, SNRNP200, NUP160, BROX, GLRX3, TPM4, NUCB2, UPF2, ECHS1, LASP1, SLC16A1, DNAJB6, PSMB1, TARDBP, HSPA5, SRP68, DDX39A, IFT25, UGGT1, MLLT1, INIP, TBC1D4, JMY, NUBP2, ELP3, PQBP1, FHL1, ZFR, RPS3A, OAT, PFDN2, COMMD4, FAHD2A, YWHAZ, CDK7, SSB, DDT, PUS7, UBE4B, AGL, PPP2R2A, ZSCAN2, UMPS, UBL4A, SCOC, PDCD5, NARS1, KPNA6, H2AZ2, SLC38A2, RPL19, RPL15, SLIT2, MTMR6, FABP5, GLMN, GPI, FNTA, GPATCH8, TALDO1, RADX, CDC34, YWHAQ, HNRNPUL2, NCAPD2, CAP2, LZIC, PABPC1, RPL38, IRF2BPL, SRSF5, ACBD3, MAP2K1, ZW10, MYO1B, EIF3I, HP1BP3, ESYT1, MTHFD1, PSMA7, PHB1, POLR2A, YWHAG, NUDCD3, ANXA11, PSMD8, RPSA, ANP32B, RIC8A, SAFB, GTPBP4, U2SURP, BRAT1, TLK2, TBCD, BPGM, ATP5PF, MCTS1, GANAB, DDX47, SYAP1, ABCF3, GDI1, USP7, GAPDH, APOL2, IRS4, PSMD3, NUP107, ZNRD2, NACA2, PSMD11, SMARCA5, GSK3A, LLPH, LIG1, CRKL, LCMT1, NUCB1, PAFAH1B3, DDX23, PYGB, HAGH, IQGAP1, S100A10, TMED2, RPL36A, ALDH18A1, ZNF346, EXOC8, NDUFV1, H2AC25, PRPF19, ZNF703, QRICH1, NSUN2, TSNAX, FOXK1, MRI1, NCOA5, HINT2, CPSF3, BCLAF1, HNRNPA0, CPOX, WASF1, RPLP1, C9orf78, MDH1, BLMH, WDR43, DCUN1D1, SIN3A, HBS1L, NAA25, NOM1, COPB1, HMGN4, ZC3HAV1, SERF2, AP2S1, IGBP1, UTP15, RPS18, PSMD1, SLK, APPL1, NSRP1, CCNK, LRRC40, NOC3L, PPM1G, PLOD1, RYBP, POLR2B, PPIF, AP2M1, FADD, CIAO1, COPS4, GSPT1, MAZ, CASP3, CTBP1, SF3B4, CSNK2A2, GSS, SAE1, TAF15, RAB7A, STAG1, THOC6, GNL2, SEC24C, DNAAF10, NOB1, MAPK1, CHMP2B, MDN1, EIF2B1, USP10, POLA1, RPS21, RPLP2, USO1, CCT7, GTF3C4, PFDN1, PSMA2, AIFM1, AASDHPPT, ACTL6A, ZC3H7A, PLEC, MARK2, WDHD1, MSH6, DYNC1LI2, SF3B5, CELF1, ORC3, EIF2S1, CLASRP, CANX, CUL1, GATAD2A, CDC37, CRIPT, NRBF2, ARFGAP2, ZCCHC8, FAU, DNAJC9, SAR1A, EHD1, GID8, RSU1, SEH1L, MAGED1, WTAP, PRPF38A, AGPS, COPS5, PFDN6, CDK4, RPL13A, COPG1, FKBP3, ZC3H11A, BAX, REXO4, PFAS, NOAZFP, COPG2, PAK4, RANBP2, PELO, C17orf75, PREP, MRPL21, LYAR, CAND1, GINS4, DAZAP1, CGGBP1, NTMT1, FH, PPIC, TNFAIP8, DNM1L, NCKAP1, NSFL1C, PDZD11, CTNNA1, LIMA1, COX17, HOMER1, ECHDC1, EIF3L, RFK, RWDD1, TXN, VPS4A, TRMT112, MYH9, CD2BP2, ANXA2, PLAA, OSGEP, SPTBN2, UBA3, TRAP1, PNP, XPO6, HECTD1, RHOA, TXNL1, PTGES3, POLD2, RABGGTA, UBFD1, POLR1C, H2AC20, STIP1, UBA1, ASCC3, CCT8, MED23, SSBP3, MYO1D, AURKA, SNRPC, NUP155, TRIM26, DDX6, CDK2, TOP2A, POLR2C, DIABLO, TRIM24, UBA6, SPATS2L, PPA2, DIMT1, KCTD12, HSPH1, ZFP2, UCHL3, SUGT1, NDUFS1, TAF2, SYMPK, MANF, CNOT1, PPP4R1, GTF2F2, BASP1, DNAJA2, PSPC1, ATP6V1E1, UCHL5, CSE1L, MRPS31, EMC2, CREBBP, PDLIM1, SYNCRIP, SH3BGRL3, SMC4, EZR, HDAC1, ACTA1, RBBP5, BAG3, GGH, SRSF4, TAX1BP1, CDK1, C1orf52, TELO2, SNRPA, NAP1L4, RPS15A, ASPSCR1, BICD2, RPL6, SET, SNX4, KRT8, PLS3, KIFAP3, ME1, TIMM9, TRIM71, CCDC50, MOV10, ARMC6, CCT6A, BTRC, FARSB, PSME1, YTHDF3, PCBP2, GRB2, ATP6V1A, ENO3, RFC2, MORF4L1, VPS26A, GCLC, METAP2, PRPF40A, LANCL2, TRA2B, SORT1, SAFB2, PIK3C2A, EIF4A2, RFC5, ZNF638, PRMT5, ARCN1, GMPS, PPP2R1B, FDPS, YWHAE, EIF4G2, CLPP, NUFIP2, TP53, YTHDF2, PPM1F, C12orf43, GSTM3, MRPS5, MFAP1, OTUD5, RABGGTB, ZNF444, SFSWAP, JMJD6, SSU72, ACACA, RPL37A, SMG7, PPP3CA, RC3H1, NLN, BCCIP, PSMB6, NME1, ACLY, RBM6, RNF114, BZW1, IARS2, GOT1, CPSF2, PRRC2A, SF3B3, SMAD2, RPL8, RPL7A, SP1, MORF4L2, PSMD13, UTP20, EDC4, ARPC2, WBP11, TAB1, ESF1, ASF1A, REPS1, TPMT, PITPNB, DSTN, KDM3B, CCT3, SEPSECS, SND1, SRP54, CWF19L1, RPL35, UHRF1, PLK1, DSG2, PGP, UBL5, SCYL1, LRPAP1, PARVA, UGP2, HDAC2, REPIN1, CETN2, CSTF1, NSMCE4A, SYNGR2, RRP1, DCTPP1, VPS29, SCML2, PSMB2, ANAPC1, NOC2L, TPX2, TPM3, TIMCC, PPP6R3, NHERF1, SKIC2, PRPF38B, TPR, FKBP5, PURA, MCMBP, PSME4, FUS, RPL5, EIF2S2, SEC13, MRTO4, STMN1, EXOC1, KRT2, TMEM165, GNG12, SRP72, EIF5, DYNC1LI1, HES1, NAT10, CASP6, DPYSL3, POLDIP2, BTF3L4, USP14, VPS25, HSP90B1, AMPD2, NUP214, DYNLL2, TUBG1, RBM3, FAM133A, SPEN, TATDN1, TRAPPC4, SGTA, AP2A2, ATP6V1C1, CPD, TRMT2A, ATP1A1, H1-4, PPP6C, WDR1, ARL2, ACP1, CDC23, RING1, CSTF3, PEF1, PPIA, GART, TMPO, LDHA, DTYMK, TXNL4A, RAB1A, PSTPIP2, TPD52L2, TPT1, ASCC1, PPA1, WDR77, DBN1, GALK1, CCDC124, EPS15, EXOC5, RBM39, SF3A2, BRSK2, THOP1, TSN, EEF1A2, DCTN4, NPLOC4, RPS23, ZNF217, BANF1, RBM26, LMNB2, EP400, RNF25, COX5B, PSMD10, TUBB, CLNS1A, LYPLA2, MOB1B, MAPRE1, SMU1, MAT2B, NAA15, RPL37, SRRT, TMSB10, TFCP2, DCP1A, CHMP4B, RPL27, EXOSC9, SLC25A3, COPS7A, RPL35A, TSR3, TRIM28, NPM1, TUBGCP2, UTP3, SRRM2, RTN4, ATP5F1D, ZC3HC1, EIF3F, FTSJ1, ADK, TUBB6, LIPA, KIN, ARHGAP5, ARIH2, RPL13, CEBPZ, HNRNPC, ING1, NASP, COX6C, PRDX2, APOBEC3C, CDK5, NAA10, POLR2I, QKI, GOLGB1, RAD21, ATP5MJ, RPS20, PRPF4, HIRIP3, PAWR, RPL31, PDCD6IP, USP48, AIMP2, CORO7, CAPN2, MRPL10, FLII, TPM1, SNRPB2, UQCRC1, RBM19, SRP14, NAPA, PRKAA1, WBP2, PRKRIP1, RPS27A, TNPO2, ATP5F1B, LETM1, GIGYF2, CALU, ACTR3, NUDC, IGF2BP2, FAM120A, USP5, RPS11, SNRNP70, CRNKL1, RPS4X, WDR5, KDELR2, TRIAP1, LARP7, POLE3, PCBD1, STRAP, DKC1, EIF3G, DNMT1, PIR, ARFIP1, FKBP15, PPP1R14C, RPL26, H2AX, RPS12, RBM10, TK1, CTNNBL1, CD2AP, NOSIP, MTR, ORC4, FKBP2, SHMT1, LAP3, GSTO1, RWDD4, DNAJB4, ERP44, XPNPEP1, ARF5, PRDX4, EIF5B, EMG1, EXOSC3, ZYX, ETF1, CHAF1B, DDX20, WDR91, ANXA7, EIF3D, DBR1, ANP32A, UBE4A, HDDC2, PLS1, CDK9, TRA2A, UIMC1, MED15, CHAMP1, KRT9, RIOK1, RAB14, LAS1L, RTN3, RBM42, HMGA2, THOC1, EIF4A1, CENPV, CNN3, HEXB, LSM2, CUL3, ADPRS, BUD31, GSTP1, DYNLT1, ACOX1, PCBP1, FKBP10, HMGCS1, AHCY, TARS1, IPO7, DHX36, ANKFY1, VAT1, RAB11B, GNAI3, METAP1, HMGB3, PSMC3, ATG3, SNRPF, NSA2, AP3B1, CMAS, SON, NEDD8, ENO2, STAU1, PSME3, MCM7, DNAJB11, PSMD14, RPS28, PRPF8, MPG, YAP1, NUDT1, MACROH2A2, VTN, HYPK, NOP16, XAB2, TSLIG2, CDKN2AIP, DCPS, STXBP3, MRPL22, GRWD1, ARPC1A, XRCC6, PYGL, CCT2, NDRG3, BMS1, UBE2Q2, NXF1, PRC1, MTOR, COPB2, U2AF2, CYFIP1, PAFAH1B2, PHB2, DDX10, MKI67, BAG2, FBL, IGF2BP1, YARS1, PLP2, UQCRB, UTP6, DBNL, PIN1, CA2, RSF1, RAD23B, AKR1A1, KPNA3, PPT2, PSMF1, ETFB, IPO9, OLA1, AURKB, OSBP, TLE4, PDLIM7, RPL22, TFAM, TMEM97, TPRKB, GTF2E1, SNX3, SMARCB1, RTN1, ACTR10, OXSR1, MAP1B, CNP, FUBP1, FIS1, ERP29, SLC25A6, HSPA4, HEXIM1, FAHD1, TMED10, RBM7, GLUD1, PGRMC1, RPUSD2, DLST, WIPI2, DNAJC8, RELA, NRBP1, EIF2B2, HSDL2, RANGAP1, ATIC, ATP5MC1, COA4, RCN2, TOP1, LIN7C, ARFIP2, PSMA1, GIPC1, SAMHD1, H1-3, CIRBP, ACIN1, SETD3, UPF1, THUMPD1, EEFSEC, CBX5, PARP1, NAA50, TXNDC12, PNPT1, TBL3, PAAF1, PDCD6, DDX24, EXOSC2, SEC24B, RPS6KA1, GNB1, GRPEL1, APOC3, JUP, G3BP1, EXOSC8, SCAMP1, GRN, SUZ12, CARHSP1, IPO8, TMOD3, ZRANB2, SRI, RAN, HSPD1, NME1-NME2, ANAPC7, DPYSL5, ASCC2, VTI1A, SKIC3, PTPN11, AKAP12, AP3D1, TBC1D10B, AGFG1, MYLK3, UTP23, ARHGEF12, PSMC6, RNF185, HTT, CHCHD2, USP39, POGZ, HSPA9, FMO3, PFKL, VCL, H1-0, RPP40, PDIA3, STT3B, NHEJ1, HSPA8, RARS1, C11orf58, USP19, UAP1, EIF4G1, EXOC4, TBC1D15, EIF1, PSMG4, DCTD, FKBP4, TTI2, KIAA1143, RANBP3, GNL1, CAPZA2, ACOT13, RAB10, STOML2, TRIP13, RPL4, COPS3, CPSF7, TES, EIF4ENIF1, KPNA2, TUBB4B, SUPT6H, TTK, SNRPG, HSPA14, LRRC47, RABEP1, HYDIN, ZYG11B, PGD, ERH, HMGN2, STAT3, FLNB, HAT1, S100A11, SEC22B, CASC3, PRP4K, KPNA1, ZCRB1, PLIN3, TOP2B, MCM2, NUP88, RPL12, MAD2L2, ABRACL, RPP30, AHNAK, RPS8, LAMTOR2, TRMT10A, PPP1R3D, EEF1D, NUDCD2, CELF2, MTREX, MICOS13, SEC16A, SKIC8, API5, ITIH4, FEN1, HUWE1, RPS10, FLNC, KLC4, LARP1, NPRL3, PML, RHOB, NUDT21, NAE1, NOP14, YTHDC2, CRK, ANXA1, DARS1, MAGED2, WDR46, NES, PEA15, INA, MRPS23, ZNF787, UBR5, HNRNPU, HEATR1, CSNK2B, POLD1, EPB41L2, RTF1, SAAL1, DDX39B, ROCK2, RUFY1, MRPL12, NECAP2, UTP14A, PDHB, EIF2D, SCP2, UBA2, SSBP1, ATP5F1C, ABCE1, PSMD4, DOCK7, GCLM, MPI, TSSK2, ARF4, THOC3, SMC1B, UFL1, HNRNPA3, DFFA, BCAS2, ECH1, TRIM25, RAP1B, NRGN, PPME1, VPS72, PPP4C, GLRX5, PKN2, WDR26, NMT2, LSM14B, CDH2, ADRM1, CDK6, RAD23A, DPH5, PINX1, MRFAP1, ACO2, PGLS, PTGR1, CSNK1E, VAC14, SF3A1, PPIL1, TRIP6, RCC2, CNOT4, HNRNPL, HDGF, WRAP53, NUP50, HARS1, RFC3, RPA2, HTRA2, FASN, FLNA, YTHDC1, HMGN1, TWF1, TNPO3, CCNA2, UBE2N, MSI2, ARL3, RIPK1, RNH1, TXLNG, HPRT1, COX6B1, TXNDC9, SH3GLB1, RPS29, AP3M1, NUP62, PHF10, ANLN, AHSA1, MED18, EXOSC5, HMMR, AHCYL1, CWC15, CDKN2A, PCNA, SHISA2, XRCC4, DRG2, ITGB1, MRPS35, TRIM33, COPRS, ZNF428, RPL24, AKAP8L, HYOU1, DDX50, TSR1, MYO16, ANXA6, TOMM20, CMPK1, SF1, SERPINH1, SNRPA1, C1orf35, HK1, LTA4H, SEPHS1, PPP2R1A, PFDN5, VAMP3, WDR75, CKS1B, ENO1, EIF2B4, PARK7, NCDN, UBE2D2, AKR7A2, STAG2, RPL28, HSPA2, NOC4L, COPS7B, PPP1R10, NKTR, BRIX1, ARPC3, RNF2, PAFAH1B1, NPM3, EIF2B3, DCAF7, NDUFS3, RPS16, GTF2E2, PSMB3, NVL, SERPINB6, P4HB, SCRN2, ATP6V1B2, SUPT5H, CENPM, NCAPG, NONO, ACTN1, PDIA6, UBE2V2, PDXP, PRPS2, CRTAP, LUC7L2, BYSL, RNASEH2A, RBM12, PAPOLA, YWHAB, PPIL4, PGM2, ACOT7, PRKCI, GBF1, SCAF4, SRSF1, MTAP, EIF3E, SRSF9, AP2B1, SMC1A, MAP4, FAM114A2, RAD50, SLC1A5, SNRNP40, SF3A3, SCRN1, TRAPPC12, ATRX, UBXN6, DNAJA1, XPO7, CLTC, PDHA1, RECQL, CAPN1, TUFM, ZC3H13, CHERP, MAP2K2, RRP9, PBRM1, PPP1R14B, MRPL37, NOL7, DHX15, A2M, GMDS, STK4, VDAC3, DNAJC17, PPP1CA, MSN, RNF214, GEMIN4, CHM, PPP1R12A, WDR12, NUP205, RAC1, GATAD2B, AK1, MRTFB, SIRT1, UBE2I, CRMP1, TTLL12, HSPA6, COPE, MAD2L1, DDX21, TMED5, CDC42, DDX46, ARMH3, PRDX6, PIP4K2C, RPL30, TMA7, RBM25, RALGAPB, SF3B2, KPNB1, CSTF2T, IGF2R, GSTM2, RUVBL1, DSP, CHD1, H2BC26, USP47, HSBP1, IST1, TIMM44, HTATSF1, DLD, TACC3, BRK1, DDX27, HLTF, PELP1, SNRPB, OGT, TKT, CAP1, APRT, SAR1B, OSBPL11, DDX19A, EML4, DDB1, SMG8, ZNF326, H2BC18, PA2G4, PSMA4, PSMA3, DPP3, DDX3X, RPL36, NUB1, PCNP, RPS2, RPS27, SRRM1, PRKDC, LIG3, MDH2, ARIH1, AP1S2, SMNDC1, ECI1, ITPA, DUT, GDI2, VBP1, ARF3, GOPC, RPRD1B, SDHA, UCHL1, RBM17, UBE2T, AKR1B1, LACTB2, UBXN1, POLR3A, NOL10, NCBP2, EIF4EBP1, TRAFD1, C1QBP, PITPNA, LSM7, PRPF6, FXR2, CCT5, GAPVD1, PMVK, XPO5, TCEAL3, DDX52, RRP15, TBCE, PGK1, RPS25, COX5A, PSMA5, ATP5IF1, ATP5PO, GEMIN5, SWAP70, ALDOC, DPP8, TUBB2A, SMS, CAPZA1, CIZ1, TRMT10C, CAPRIN1, ACADM, FANCI, TIPRL, SNAPC4, PAIP1, ARHGDIA, GOLPH3, TIMM8B, LSM3, DPH1, POP1, KIF5B, PFKM, DDX56, MSH2, ARRB2, SUPT16H, WDR11, RPL3, XPOT, SPIN1, TSSC4, RBBP6, ZNF622, ARPC4, EIF4E, TUBB2B, HADHB, PSMB7, HIP1R, DLAT, TIMM13, PDCL3, PPID, FSCN1, PRDX1, CEP170, PIK3R4, ACAT2, RPL14, GFM1, CARS1, SNRPD1, CSTB, BAG6, MYH10, DDAH1, IKBKG, RSL1D1, HMGA1, PSMB5, UBE2L3, AP1B1, THOC2, HNRNPK, RPL10A, ANXA5, SEC23IP, PAK1IP1, SURF6, GOT2, HNRNPUL1, MBNL1, UTP18, WNK1, FXR1, UBE2C, RRM1, RPS9, THOC5, MARCKSL1, EIF3C, AAGAB, PTRHD1, CSK, TLN1, RBMX, TOMM34, NUP98, RO60, LIMS1, DPYSL2, RPS13, AK2, TFRC, DHX8, TBC1D22A, CCAR1, COIL, TFIP11, MRPS28, DHX37, SUB1, MED8, MT-ATP8, OGFR, NAA40, STAT1, PMPCB, SLC25A13, BZW2, COTL1, TMEM109, MT1X, RPL21, RABGAP1, SART3, PANK4, PDIA4, ISYNA1, PSMD12, CLINT1, MYEF2, MTHFD1L, TRMT1L, NOTCH2, RPA1, CKAP5, SNRPE, KRT1, IPO5, TBC1D13, SSRP1, RPLP0, PMPCA, NUP133, RPL23A, S100A13, CHID1, NUCLEOLIN, H1-10, APPL2, ADAR, APOA1, RUVBL2, BTF3, NUP37, MIF, CLTB, PSIP1, PFN1, SNX1, PLRG1, PHGDH, MACROH2A1, PRRC2C, NUDCD1, G6PD, PSMC2, RBM22, KIF11, ARHGEF7, MRPS22, IDE, RPAP3, NMT1, PPFIA1, ATP6V1G1, RBM4, MICAL3, MAP3K3, WDR18, ARGLU1, DIAPH1, PSAT1, TP53RK, EIF3A, RPS7, CHLSN, SPTBN1, CACYBP, TCOF1, ALB, ERCC6L, WDR82, RAB1B, HMGB1, PWP1, TXNDC17, HEBP2, NOP58, RPS19, SNRPD3, AFF4, H1-2, SRSF11, TCERG1, SORD, TOE1, EEA1, GNPDA1, GLO1, LAGE3, DPCD, EPRS1, RAB8A, PRKACA, ADNP, PWWP2A, CUTA, RNASEL, NTPCR, TUBA1C, ZC3H18, SDHB, CPSF1, EXOSC4, CARM1, EYA3, NOP2, EEF1G, XPO1, CORO1B, NENF, NANS, KLC2, CAT, PCMT1, GSR, NUP188, MAGOH, PEX19, CAB39, SNX2, EIF4H, ZNF503, RIOK2, TTC1, RINT1, CCDC43, CDC123, ZCCHC7, XRCC1, ILF3, DENR, PLD3, KRR1, BRD4, EDF1, ABCF1, RRP12, ATXN7L3, MTMR1, CORO1C, PRKAR1A, LMNB1, EIF3K, NEFL, PCYOX1, PVR, GGA2, SCFD1, QDPR, CTBP2, ATP6V1H, PPAT, EEF2, FLOT1, MCM4, DIDO1, RAI14, ZNF689, PPP1CC, MAD1L1, AGTRAP, TUBA1B, RPL9, UBR4, TACO1, SFXN1, CHCHD4, PPIB, MDC1, DCXR, TMSB4X, ILF2, PTMS, TUBAL3, TYMS, ARL1, LARP4B, ASPH, PBK, RAP1GDS1, SKP1, ATP5F1A, SF3B1, LAMP1, RBM28, SAMM50, MCM5, GET4, HSPA4L, MARCKS, IK, MCCC2, PPP1R8, HNRNPD, BID, UBA52, IRF2BP1, ACSL4, MCFD2, TTC4, WDR6, PDS5A, CKB, YWHAH, ISOC1, SCAF11, PSMC4, GGA1, SEPTIN9, INTS1, TPD52, RPL7, CHORDC1, GTF2I, PRDX3, PDLIM5, MIX23, DMAP1, EHMT1, PHF6, KHDRBS1, FRA10AC1, COPZ1, ISG20L2, ABT1, NUCKS1, HEBP1, CCDC22, FTSJ3, ATXN2L, MED29, SMC2, TTC19, THRAP3, ECPAS, ABCF2, LUC7L3, IFIT5, MTPAP, ACTR1A, TRAPPC3, RBBP4, SFPQ, DDX5, PSMG2, PRRC2B, GNL3, BUB3, TXNDC5, HEATR3, PRKCSH, RCN1, VDAC2, CDC73, MYO6, CNBP, AKAP8, RPN2, ELAVL1, PRCC, UBE2S, LRRFIP2, YBX1, NPEPPS, HSP90AA1, PPIE, PDAP1, CDC40, RPF2, SLC25A5, LRRFIP1, GTF2F1, HSD17B4, EEF1B2, SNX6, BCR, SNX5, BOD1L1, NSF, PFKP, TM9SF4, SMC3, PRKRA, CTTN, SEC23A, HMGN3, UBE2O, GTF3C1, ATAD3A, PSMC1, UBE3C, EIF2AK2
